Paper: PMC3514861
Source: Rummagene, which extracts columns of genes from supplementary tables. Genes are given as human symbols even where the study used another organism, and not in the table's order.

Column: ECAM2012-320304.nxml--Gene_name
Caption: PPARα, HMGR, and GAPDH were synthesized by Shanghai GeneCore Bio Technologies Co. Ltd. (China) (**Table 1**)  The primer sets used for real-time PCReNOSPEPCKLDLRPPARαHMGRGAPDH
Genes (5): PPARA PCK2 NOS3 LDLR GAPDH
